Source: Rummagene, which extracts columns of genes from supplementary tables. Genes are given as human symbols even where the study used another organism, and not in the table's order.

Genes (9): ZAP70, SASH3, GZMM, GBP4, STAC3, CCL5, IL2RG, HSH2D, ZNF683
Column: tcr-13-03-1252-supplementary.pdf-0-NLRC5

Paper: PMC11009803
